Paper: PMC8606162
Gene lists read by software from the paper's tables and supplementary files (Rummagene). Names were converted to human gene symbols, whatever the organism studied; row order is not kept.

Column: peerj-09-12253-s001.docx-0-gene
Caption: PCR Master Mix (Accurate Biotechnology) to perform qRT-PCR. Primer sequences can be seen in **Table S1**  Primer sequence for qRT-PCRF: forward primer; R: reverse primer; qRT-PCR: quantitative real-time PCR  Click here for additional data file
Genes (6): CDKN2A GAPDH GCLC GCLM NQO1 UBE2E3
